Gene lists read by software from the paper's tables and supplementary files (Rummagene). Names were converted to human gene symbols, whatever the organism studied; row order is not kept.

Genes (17): ATF4, LAMP2, RPL19, PTGS2, DDIT3, ATG7, CD44, PTGS1, MAP1LC3A, GAPDH, TNFAIP6, SOD2, HAS1, SOD1, CAT, HSPA5, ATP5F1B
Column: 40104_2022_Article_732.nxml--Gene
Caption: Real-Time PCR System (TermoFisher, Waltham, MA, USA). Each reaction system is 20 μL, including **1**  Primer sequences for RT-qPCRCD44HASTNFAIP6PTGS1PTGS2RPL19PGC1αATP5BSOD1SOD2CATGPXGRP78ATF4CHOPLAMP2LC3ATG7GAPDHmtDNA18S

Paper: PMC9264682
